Paper: PMC3010660
Gene lists read by software from the paper's tables and supplementary files (Rummagene). Names were converted to human gene symbols, whatever the organism studied; row order is not kept.

Column: JNA2010-592980.nxml--Unnamed_1
Caption: are human homologs of the yeast (S. cerevisiae) NER factor Rad4 and Rad23, respectively (**Table 4**)  NER proteins and their probable role in human and S. cerevisiaeYeast S. cerevisiaeXPCRad23—XPBRad3TFB4SSL1TFB1TFB2TFB3Kin28CCL1Tfb5XPARPA70RPA32RPA14XPGERCC1Rad1DDB1
Genes (13): ERCC3, RPA1, GTF2H1, GTF2H3, ERCC1, CCL1, XPA, MNAT1, DDB1, GTF2H4, RPA2, XPC, ERCC5
